Paper: PMC12221301
Gene lists read by software from the paper's tables and supplementary files (Rummagene). Names were converted to human gene symbols, whatever the organism studied; row order is not kept.

Column: elife-105311-supp4.xlsx-Sheet1-Unnamed_4
Genes (26): CBX4, NCAPH2, POLR3E, PIGG, ACTN4, SLC38A1, CCDC125, TEAD2, QTRT2, ATG9A, PNPLA8, SLC7A11, TEAD3, PPP1R15B, CLPTM1L, OSBP2, IFRD1, MXRA7, RPS6KB2, CNOT1, TRAF7, PTP4A1, CCND3, SCRN2, SP140L, IQGAP1

Column: elife-105311-supp5.xlsx-Sheet1-Suppl_Table_5_transcript_IDs_from_which_5_UTRs_were_cloned_in_this_study
Genes (25): PTP4A1, TRAF7, IQGAP1, ATG9A, ARHGAP11A, QTRT2, PNPLA8, PIGG, RPS6KB2, SLC7A11, CNOT1, OSBP2, NCAPH2, CCND3, TEAD2, CLPTM1L, CBX4, TEAD3, SP140L, MXRA7, CCDC125, POLR3E, SLC38A1, ACTN4, SCRN2

Column: elife-105311-data1.xlsx-Fig_2-Unnamed_1
Genes (16): TEAD3, TEAD2, CLPTM1L, CCDC125, SCRN2, RPS6KB2, CBX4, TRAF7, SP140L, PIGG, CCND3, ATG9A, PPFIA1, NCAPH2, MXRA7, LMNB1

Column: elife-105311-data1.xlsx-Fig_4-Unnamed_1
Genes (15): ARHGAP11A, ACTN4, POLR3E, PTP4A1, LAMB1, CNOT1, ATF4, IQGAP1, PNPLA8, SLC38A1, OSBP2, SLC7A11, PPP1R15B, QTRT2, IFRD1

Column: elife-105311-data1.xlsx-Fig_2_-_fig_suppl_2-Unnamed_1
Genes (15): CCDC125, TRAF7, PIGG, TEAD2, RPS6KB2, CBX4, SP140L, CLPTM1L, ATG9A, MXRA7, TEAD3, SCRN2, CCND3, LMNB1, NCAPH2

Column: elife-105311-data1.xlsx-Fig_4_-_fig_suppl_3-Unnamed_8
Genes (11): SLC38A1, CNOT1, ARHGAP11A, POLR3E, ACTN4, IQGAP1, QTRT2, PNPLA8, OSBP2, SLC7A11, PTP4A1

Column: elife-105311-data1.xlsx-Fig_4_-_fig_suppl_4-Unnamed_1
Genes (6): DENR, EIF2A, EIF2D, EIF2S1, EIF2S2, EIF2S3
